Paper: PMC11369088 (part 2 of 2)
Gene lists read by software from the paper's tables and supplementary files (Rummagene). Names were converted to human gene symbols, whatever the organism studied; row order is not kept.

Column: 44320_2024_58_MOESM4_ESM.xlsx-A2234D_DEP-name
Genes (267): RPS18, PSMD3, KARS1, DNAJC10, JUP, AHCY, GSTP1, RPS7, TPM3, RAC2, SLC25A5, DNAJB11, SYNCRIP, IDH2, PHB1, CRYAB, SERPINH1, PSMA5, TPI1, HNRNPU, GNB1, ANXA1, IDH3A, INSRR, PGK1, TPM4, PPIB, PPP2R2A, TUBA1B, CCT8, PSMA1, KIF1B, PSMA6, ATP5F1A, HSD17B4, FUCA1, TECR, HSP90AA1, SEC61A1, ATP5F1C, RPS8, P4HB, RPS20, EIF3L, LMAN1, COXFA4, OAF, ARHGDIA, HEXA, RAB1A, CFL1, RPS5, PSMC4, NPM1, RCN1, VCP, NID1, CCT7, NARS1, EIF2S3, ACLY, BMP1, ETF1, PLOD1, RPS3, SERPINF1, PLOD3, FCGBP, ARF3, RAB14, FN1, CANX, CLU, DDOST, LPL, RAB7A, UGGT1, HSPG2, PSMB8, RPL9, RPN1, CKAP4, LMNA, TUBB, HNRNPA1, YBX1, CCT5, LGALS3BP, PKM, UFSP2, ADH5, PLEC, RPL17, ACTB, ISOC1, ATP5F1B, HSPA8, ERP29, HSPA5, APRT, HSPD1, PSMC5, ARPC4, PDIA6, CTSZ, CLTC, PRKCSH, CAMK2D, HSP90AB1, MSN, PHB2, GOT2, HADHB, AHNAK, TPP1, RAP1B, ATP1A1, CDC42, PSMA4, RPN2, GSDMA, CALU, GANAB, H4C2, ITGB1, PRDX4, RHOA, CPA4, RPS9, GAA, CALR, H1-4, CYB5R3, TMOD3, P4HA1, RPL35, RPL6, IARS1, RAB10, ARCN1, DSTN, WDR91, H3-3B, PSMB7, TG, PYGB, RPL4, GAPDH, ALDH2, SSR1, LRP1, RPLP0, DARS1, RACK1, HSP90B1, ARG1, PSMB5, TAOK3, UBA1, RPL13, HADHA, SF3B1, SLC25A3, COPB2, HSPA9, MESD, YWHAZ, CLIC1, ALDOA, VDAC1, MDH1, SLC25A13, CTSD, MDH2, SNRPD3, TXNDC5, AARS1, SCPEP1, TPM1, PPM1B, RAB11B, VAT1, HYOU1, DCN, UGDH, RCN2, PCOLCE, YWHAE, GBA1, CAPZA1, PSMA7, PSMA3, RPL30, ACO2, SFN, HSPE1, PSMB6, YWHAQ, RPS3A, COPG1, RPA1, PRMT1, CCT6A, RPS4X, SRPX, PSMB4, FASN, EEF2, PSMB3, DYNC1H1, RPS2, CCT2, PFKM, RPL18A, IQGAP1, ITGA3, NSF, DSP, BLMH, LAMC2, CCT3, ST3GAL1, ATP5MF, WDR1, PSMA2, CCT4, NUCLEOLIN, EIF6, PDIA3, PHGDH, FLNA, TCP1, PLTP, UBA52, MMP2, PREP, RPS6, HSPB1, TTLL12, PDIA4, ERAP1, RPS16, THBS1, EIF5B, SERPINB13, MAMDC2, COPA, RPSA, SND1, HTRA1, ADAM17, EIF4A1, MMP19, EEF1G, RAB2A, GLA, MAN1A1, ANXA2, GDI2, RPL3, CAND1, CHID1, MANF, PPIA, SEMA3C, PRKAR2A, RAB5C

Column: 44320_2024_58_MOESM4_ESM.xlsx-C1264R_DEP-name
Genes (456): VDAC2, AGRN, SACM1L, SERPINH1, FKBP2, PXDN, BMP8B, CALU, RPS9, HNRNPU, SSR4, HNRNPUL2, SLC35B1, HSPA8, PDGFRB, ERLIN2, AHNAK, RPL26, PNPLA6, SLC25A3, SLC2A1, CFL1, MAMDC2, VIM, ACADM, PGK1, RPL35A, HSP90AA1, NID1, NSDHL, RAB21, ACTB, RACK1, PDIA4, ATP5F1C, STT3B, KIF1B, PCYOX1, RHOG, FBL, WDR1, GSTP1, PNPT1, PSMB5, FADS1, SFPQ, ATP2A2, COXFA4, SPCS2, SLC25A11, POF1B, YWHAH, MDH2, RPL31, RPL13, AARS1, TECR, IMMT, SLC25A20, TIMM44, ARL8B, ACLY, PTBP1, THBS1, SNX2, NEIL3, SDHB, INSRR, HSP90B1, FAR1, EML2, SUMF2, RAB14, PKM, GSTM2, NEU1, HSPG2, PRDX1, ARF4, ALYREF, PSMA6, MYOF, DHX15, NOP56, SEC11A, GFM1, GOT2, PCCA, IDH3B, NQO1, SFXN3, DYNC1H1, SEMA3C, SRPRA, PLEC, RAB11A, SUCLG2, EIF3C, HDLBP, SEL1L, SLC3A2, MLEC, PSMB4, DDB1, ECHS1, CTSL, EIF4A3, PLTP, RPS16, SEC22B, RAB23, CPT1A, TBL2, TUBB4B, SERPINF1, PSMA2, CSNK2A1, FCGBP, CTSB, TM9SF3, NOLC1, EZR, DDX5, DHRS7B, NENF, IDH2, UBA52, CLU, LAMA3, FASN, PLOD1, HNRNPA1, ABCD3, ERP29, HP1BP3, HTRA1, HEXA, P4HA1, RHOC, CDIPT, PSMC6, PPIB, ACO2, HSPD1, SDF2, HSPE1, ERMP1, RAB4B, RPL7, PDLIM5, EIF3A, PABPC1, PSMA3, TOMM22, PCOLCE, TPM3, RPS8, TG, PSMD3, FUCA1, GSDMA, ARHGDIA, PSMC3, LAMB3, ELMOD2, SELENOF, EPHA2, TTLL12, TMED7, RAB5B, NPEPPS, ATL2, ATP5F1A, RALB, PLOD3, PCNA, TYMS, RPL9, MYO1D, PLXNB2, TUBB, ACAD8, ATL3, CCPG1, RAB7A, LOXL4, LAMC2, RCN2, PRSS1, LMAN1, FN1, PPIA, YWHAZ, LRPPRC, GAPDH, SRPX, LRPAP1, APRT, SLC27A4, LAMB1, FKBP4, DSP, RPS14, HACD3, CCT8, TM9SF4, STT3A, GNAQ, SLC25A13, SDHA, COX4I1, GNAI2, ERP44, HNRNPL, ATP5F1B, HADHA, NARS1, P4HB, CHID1, LPL, DHX9, PKP1, ATP6V0D1, TIMM23, LYN, RAB25, ADAM17, LSR, RAP1B, ME2, SEMA3E, RAB18, GLUD1, TMOD3, EEF2, RPS4X, KTN1, TM9SF2, GNAI3, MTAP, RRAS2, LMAN2, GNAS, SURF4, ALG5, GANAB, SEPTIN2, HSPA5, SHMT2, CCT3, CALR, DDX17, ALDH2, ATP2B1, CRYAB, RPS2, MSN, CCT7, PTPN1, GAA, BCAM, COLGALT1, TRAP1, SPTLC1, NDUFS1, ACADL, YWHAE, ITGB1, IARS1, SND1, LMNA, HADHB, LRP1, EMC1, EEF1G, SPCS3, TMEM43, DNAJC10, TMEM33, SNRNP200, GET3, HNRNPK, MTCH1, GNAO1, PHF5A, MCM7, PRCP, VCP, PA2G4, RPSA, PDIA6, RPL18, CTNND1, SEPTIN9, GSR, POGLUT2, GRPEL1, ITGA3, NIPSNAP1, PSMD6, RCN1, COX5B, GNA11, TXN, MCM3, PSMD1, VWA5A, MCU, ITGAV, ARG2, ABHD12, UQCRFS1, PSMA1, CCT5, ANXA2, AIFM1, SPTLC2, LTBP3, MTCH2, ATP1A1, CS, NNT, RPN1, PSMB1, TXNDC12, SRSF6, RAB5C, NSF, ARPC3, PSMD2, UBA1, VAT1, RPL10, LDLR, IDH3A, DDX39A, PYGB, ITGB4, TKT, MGST2, PHGDH, SF3B1, MRPL19, ALDH3B2, HSP90AB1, CAT, SDF2L1, CPOX, H6PD, MESD, ERLIN1, SLC25A5, ERAP1, ALDH9A1, SLC25A10, CLTC, PDIA3, RPL24, CTNNA1, RUVBL2, PRKCSH, CNPY3, CDC42, PPA1, LDHB, ERLEC1, H2AX, MAGT1, EIF5A, UGGT1, IVD, MCCC2, CCT6A, LAMC1, CCT4, DSTN, PDIA5, DDOST, SSR3, TFRC, CYFIP1, MMP19, TUBA1A, RBBP7, PSMC2, PC, SSBP1, NUCB1, JAGN1, SAR1A, PARP1, EIF4A1, CNP, SLC1A4, RPL8, HNRNPA2B1, JUP, SQOR, TMT1A, COX15, SOAT1, CD151, VDAC3, LGALS3BP, AKR1B1, POR, MATN4, OS9, DNAJC3, HYOU1, SRSF7, H3-3B, SEC61A1, PHB1, DARS1, MRPL4, COPB2, VDAC1, RPL19, MTHFD1L, CYB5R3, ARPC4, RAB10, COPA, RPN2, GBA1, SCAMP2, MT-CO2, RAB6A, HNRNPF, RPA1, IARS2, DHRS9, ATP6V1A, TCP1, BMP1, DNAJB11, S100A6, AHSA1, VASP, NOMO1, CANX, SCAMP3, HSPA9, ANXA1, MIA3, SF1, DNAJA2, CCT2, COL3A1, NUCLEOLIN, EIF3B, CHDH, CDH16, TXNDC5, PHB2

Column: 44320_2024_58_MOESM5_ESM.xlsx-WT-name
Genes (169): PSMB8, PSMA6, RPLP0, RPL35, RAB6A, ARPC4, PSMC3, HYOU1, ESYT1, P4HA1, PRKCSH, LAMB1, CTSL, SDF2, PSMD13, CTSB, UBA1, NID1, SEC22B, RAB17, TMED7, RAB35, SDF4, RPS13, VCP, SEC61A1, RPN2, FUCA1, LRPAP1, RPL19, P4HB, RAB21, RPS5, RPL6, CALU, ATL3, RPS18, AGRN, PDIA3, DNAJC3, EMC1, RPS9, PLOD1, PSMC1, RPS11, CANX, PSMA2, CTSZ, GAA, CHID1, GANAB, RAB11B, PSMD11, CDC42, RPS3A, DDOST, RCN2, PPIA, ST3GAL1, PDIA4, RPS24, HEXB, RPL4, RAB10, PLOD3, DAD1, SEC11A, PSMB6, DNAJC10, PSMA7, MLEC, P4HA2, COPB1, DCN, HSPA5, CCDC47, PSMD14, RPS3, UBA52, HEXA, PSMB4, TPP1, PSMB1, SERPINH1, RPS8, LMAN1, RPSA, HSPA8, BCAP31, TMED9, LAMB3, RHOA, PSMA3, PDIA6, PPIB, PSMB7, TMED2, PSMB2, RPL17, RRBP1, TMED10, COPA, RCN1, TXNDC5, RPL30, NEU1, PSMD3, RPL3, RPS14, PSMA1, CALR, MESD, COPZ1, RPS6, RPL13, TG, PSMC4, HSP90B1, TXNDC12, RPS4X, RPL13A, CLU, RPS16, ERP29, PSMB3, PRDX4, RPL24, RPL26, RAB14, ANXA7, RPS20, CTSA, COPG1, LMAN2, RPN1, AP1B1, CLTC, STT3A, OS9, PSMB5, SAR1A, GBA1, RPL9, SDF2L1, HSPG2, RPS7, CTSD, DNAJB11, TFRC, RAB1A, PSMA5, DHX9, VPS35, ARCN1, PSMA4, RAB5C, UGGT1, ASAH1, COPB2, ARF6, RPL14, RAB7A, NSF, ERAP1, ERP44, CKAP4, NOMO1, GDI2, COLGALT1

Column: 44320_2024_58_MOESM5_ESM.xlsx-A2234D-name
Genes (147): RPSA, RPS5, MESD, GANAB, PSMA2, HEXA, PPIB, CALR, ARF3, SERPINH1, CALU, RPL35, HSP90B1, RAB35, RPN2, CLTC, PSMD14, DDOST, RAB3D, COPB2, DNAJC10, TPP1, GAA, GBA1, CDC42, P4HB, RCN2, PSMD3, RAB6A, PTPN1, P4HA1, DNAJB11, GLA, RPL14, RPS7, PSMB2, STT3A, PRDX4, RPL13, UBA52, RPS16, PSMA3, RPS4X, DHX9, RPL6, PSMC3, RPS3, RPS20, RPS18, RPL10, ERAP1, GDI2, RPL4, SEC61A1, DNAJC3, PSMA4, RPLP0, PSMA6, NID1, AGRN, LRPAP1, LMAN1, RCN1, PSMA5, LAMB1, PLOD3, PSMB8, RAB5C, AP2M1, RPL3, HSPG2, RPL17, DCN, NOMO1, CTSD, TG, PSMD12, CTSZ, PRKCSH, ARPC4, RPS3A, UBA1, PPIA, PSMA7, RPL30, COPG1, PSMD1, PSMB4, CKAP4, PSMB5, ARCN1, UGGT1, HSPA8, COPZ1, ALG5, RAB14, PSMD13, MAN1A1, RPS8, RAB7A, COPA, RPL13A, PSMB6, OS9, LAMB3, RAB10, HYOU1, RAB11B, RHOA, RPS6, RAB1A, HSPA5, PSMA1, PSMB1, RPL24, TXNDC5, PSMC5, ERP29, RPS24, PLOD1, PDIA3, PSMC4, VPS35, CHID1, SDF2, PSMD11, CTSB, VCP, RAC2, TMED10, DHRS7B, PSMB7, PDIA4, CANX, PDIA6, RPL18A, COPB1, CLU, FUCA1, RPS9, NSF, ESYT1, RPN1, RPL9, PSMD6, PSMB3, ST3GAL1

Column: 44320_2024_58_MOESM5_ESM.xlsx-C1264R-name
Genes (237): FUCA1, RPN2, ARPC4, ASAH1, RPL17, RCN1, LAMB3, EDEM3, STT3A, UBA52, MLEC, CKAP4, PSMA7, RPS9, ERLIN1, HEXB, MAGT1, PRKCSH, RPL35, CTSA, MRPS14, PDIA4, ALG5, LGMN, P4HA1, PSMA4, PSMD14, RPLP0, DHRS7B, RAB8A, CTSB, RPS7, TXNDC12, ESYT2, HYOU1, TXNDC5, PSMA6, PSMD1, SEL1L, PLOD1, MESD, FUCA2, PSMD4, RHOA, PDIA3, RPSA, SNX2, NDUFS2, COPA, RPS16, CLTC, SEC23A, LRPAP1, DNAJB11, RPL34, TMED4, GM2A, COLGALT1, RPS3, HEXA, TMX3, SURF4, COPB2, PSMC4, SSR4, ERP29, RAB35, ANXA7, LMAN2, GOSR1, ERAP1, TG, ERGIC1, RRBP1, PSMA2, PSMA1, RPL12, UBA1, AP2M1, NID1, GANAB, RPS5, CHID1, HSP90B1, RPS6, PSMD12, PSMB4, RAB11A, RPS4X, PSMA3, GLA, SEC22B, PTPN1, GAA, RAB43, ALG2, RPS18, PPIA, ARF6, TMED5, VCP, RAB3D, RPS8, AP1B1, RPS11, RPS13, ESYT1, PSMD11, TPP1, DCN, PSMD3, CANX, COPG2, RPS24, CTSZ, MIA3, HSPA5, TMED10, MYO1D, EMC4, SDCBP, MANBA, LAMB1, RPS14, UGGT1, SRP68, OS9, PSMC3, CTSL, ARCN1, RAB1A, MAN2B1, EMC1, PSMD6, MAN2B2, GALNT2, TMED9, KTN1, COPB1, PSMB6, PSMC5, RAB34, RPL26, KDELR1, FAM8A1, CDC42, CRTAP, SDF2L1, PSMA5, COPZ1, SUMF2, RAB21, RPL9, LAMC1, RPL3, RPL10A, RPL18A, CLU, HSPA8, ATL3, GDI2, RCN2, RAB5C, RTN3, STT3B, DNAJC10, SDF2, CALR, PDIA6, SERPINH1, TMED7, RPL10, P4HB, DAD1, SEC24C, ATL2, RPN1, RPL13, RPL14, RPL30, NOMO1, RAB14, PSMB7, EIF3H, RPL13A, NSF, BCAP31, PLOD3, RAB10, PPIB, MAN1A1, ERO1B, PSMB3, LMAN1, RPL24, GBA1, CCDC47, TMED2, RAC2, RPL31, TFRC, SEC11A, PSMB1, POGLUT2, DNAJC3, RPL19, PSMB5, RPL35A, VPS35, CTSD, LNPEP, PSMD13, AGRN, TMX2, PSMC1, PSMC6, ERP44, SEC61A1, GNS, RAB18, CCPG1, RPL6, SPCS2, HSPG2, RAB7A, SPCS3, CALU, RPS20, NEU1, ERLEC1, SAR1A, PSMB2, DDOST, RPS3A, DHX9, RAB6A, PSMB9

Column: 44320_2024_58_MOESM5_ESM.xlsx-C1264R_with_ML-240-name
Genes (113): PSMB7, OS9, SURF4, RCN2, CTSB, RAB11A, CANX, RAB5C, PDIA4, RAB1A, SERPINH1, ERLIN1, RRBP1, PSMA1, RPS24, ARPC4, ERP29, RPL3, ERAP1, RPL14, PLOD1, RHOA, RPS8, RPL30, SEC11A, RPN1, SDF2L1, ESYT1, RPL13, P4HB, EMC4, RAB10, GDI2, TXNDC5, CLTC, NID1, LRPAP1, PSMB5, KTN1, HSP90B1, RCN1, PSMC3, TG, VPS35, UGGT1, MESD, VCP, PSMA4, PSMA7, HSPA5, PPIA, PSMA3, SPCS2, RAB14, P4HA1, PPIB, RPS14, NSF, PSMD11, RPL4, RPS20, RPS4X, NOMO1, COPG1, PDIA6, RPS3A, PSMA2, UBA52, RPL13A, DNAJC3, CALU, GANAB, ERP44, PDIA3, TFRC, HSPA8, RPSA, PSMD3, BCAP31, STT3A, DNAJC10, COPB2, SEL1L, PSMA6, CALR, RPS13, RPL17, CTSD, TXNDC12, RPS3, DNAJB11, RPLP0, CLU, RAB6A, RAB7A, SEC61A1, RPN2, SAR1A, PSMC4, PSMB1, RPS16, CKAP4, LMAN1, RAB8A, RPS7, PRKCSH, HYOU1, TMED10, RPL6, RPL18A, LAMB3, PTPN1, CDC42

Column: 44320_2024_58_MOESM6_ESM.xlsx-Sheet_1_-WT_A2234D_C1264R-Unnamed_1
Genes (243): TMX3, UBA52, GOSR1, PSMD13, CANX, RPS18, CALR, POGLUT2, RPL6, RPL26, HSPG2, AP2M1, TPP1, RPL9, NID1, ARCN1, RPS3, GLA, ESYT2, PSMA1, TFRC, HYOU1, SDF4, PTPN1, TXNDC5, PSMA7, RPS6, COLGALT1, TMED7, ERLIN1, ALG5, CKAP4, MLEC, RAB6A, CLTC, STT3A, RAB14, TMED5, LAMC1, RPL17, CLU, RPL4, PLOD1, COPB2, RPS4X, AGRN, CTSA, RAB5C, CTSD, SEC24C, COPZ1, TXNDC12, SSR4, HSPA8, P4HA1, ERGIC1, PSMD4, NEU1, MRPS14, SURF4, DHRS7B, UGGT1, MIA3, DNAJB11, RPL24, COPB1, NOMO1, TMED2, RPL13, SDF2L1, HSP90B1, PDIA4, PSMA5, DAD1, VCP, ERP44, RCN2, PSMB6, MYO1D, PSMB8, ALG2, OS9, ASAH1, COPA, ATL3, PSMD12, DNAJC10, PSMC5, GALNT2, ARF6, SNX2, FUCA1, SPCS2, SEC61A1, MAGT1, ST3GAL1, HSPA5, RAB8A, RPL10A, RPL12, PLOD3, TMED4, ERLEC1, LRPAP1, ERP29, PSMA4, CHID1, RCN1, RPL13A, PRKCSH, CCDC47, SEC23A, RAB10, RPS20, PSMB1, GM2A, SDF2, TMED9, RAB7A, PDIA6, EIF3H, PSMC4, MAN1A1, RPL10, PSMD14, PSMC1, SPCS3, DNAJC3, FUCA2, PDCD6IP, RPS9, RPL3, GNS, ARPC4, RPS24, RAB34, P4HB, GANAB, UBA1, MAN2B2, ARF3, RAB3D, CTSL, CDC42, RPL30, ERO1B, MANBA, SUMF2, RPS5, MESD, SELENOF, RRBP1, TMED10, CTSB, KTN1, PSMC6, NSF, RPS13, PSMB9, MAN2B1, PSMD3, RPN1, RAB21, VPS35, RPL18A, EMC1, CRTAP, PSMA2, CALU, ATL2, PPIA, PDIA3, GDI2, PSMA3, SEC11A, P4HA2, SEL1L, ESYT1, COPG2, RPS14, PSMC3, ANXA7, LAMB1, PSMB5, SAR1A, CTSZ, PGRMC1, GBA1, RPS3A, STT3B, FAM8A1, RAB11B, PPIB, DCN, PRDX4, ERAP1, HEXB, KDELR1, EMC4, HEXA, SRP68, LGMN, SDCBP, EDEM3, RPS8, RPS11, RPLP0, PSMD11, AP1B1, COPG1, LMAN1, PSMB7, CCPG1, PSMA6, RAB11A, RHOA, PSMD6, RPL14, RPL19, PSMB4, RPL35, PSMD1, TMX2, LAMB3, RPN2, DDOST, RAB43, RPSA, SEC22B, RAB35, GAA, SERPINH1, DHX9, LNPEP, NDUFS2, BCAP31, RAC2, RPS16, RPS7, LMAN2, PSMB2, PSMB3, RTN3

Column: 44320_2024_58_MOESM6_ESM.xlsx-Sheet_2_-_C1264R_ML-240-Unnamed_1
Genes (115): RAB5C, EMC4, CLTC, SELENOF, RPN2, RPS20, RPS4X, MYO1D, GDI2, TXNDC5, PSMC3, PPIA, CALR, RAB6A, RPL30, OS9, PDIA4, TFRC, RHOA, PSMA1, RAB14, RRBP1, RCN1, UGGT1, SEL1L, UBA52, RPS13, RPS24, RAB10, RPL3, PDIA6, DNAJC10, RCN2, SEC61A1, PPIB, ERP29, RPL4, RPL14, RPL18A, PSMC4, RPN1, BCAP31, RPLP0, LAMB3, SDF2L1, PSMD11, LMAN1, SERPINH1, RPS16, PDIA3, ERAP1, HYOU1, SEC11A, RAB8A, PSMA2, PLOD1, RPS8, CLU, PSMA6, ARPC4, KTN1, SAR1A, GANAB, RPL6, ESYT1, PSMB7, SURF4, LRPAP1, NOMO1, MESD, ERP44, COPG1, RPS3, P4HB, HSPA8, HSP90B1, ERLIN1, COPB2, RPS3A, CTSB, DNAJB11, RPL13, RPS7, P4HA1, RAB11A, RPL17, PSMA4, PSMA7, PRKCSH, NSF, HSPA5, TXNDC12, CANX, STT3A, PSMA3, RAB7A, RPL13A, RPSA, CDC42, RPS14, NID1, PGRMC1, PSMB1, DNAJC3, SPCS2, CKAP4, VCP, CTSD, PSMB5, LAMB1, TMED10, VPS35, PTPN1, CALU, PSMD3

Column: 44320_2024_58_MOESM7_ESM.xlsx-Gene_List_Source-Gene_Name; 44320_2024_58_MOESM7_ESM.xlsx-WT_Source_Data-Unnamed_0; 44320_2024_58_MOESM7_ESM.xlsx-A2234D_Source_Data-Unnamed_0; 44320_2024_58_MOESM7_ESM.xlsx-C1264R_Source_Data-Unnamed_0
Genes (167): ERLIN1, UGGT1, ASAH1, ATL2, HSPA1A, TRIM63, COCH, ASPH, ATG5, CANX, NUCB2, PDIA6, FOXRED2, CTSD, TFRC, LGALS3BP, UBE2G2, ERO1A, DERL2, QSOX2, HEXA, SAR1B, ATG12, HSPA2, PSMA1, SDF2, OS9, PIK3R4, GABARAPL2, TOR1A, RCN1, ERP44, RNF5, P3H1, ERP29, MCFD2, TOR1B, SDF4, MOGS, PDIA4, PSMC4, MAGT1, RCN2, USP13, P4HA2, P3H4, SERPINH1, HLA-C, CTSZ, GLA, ZNRF2, RAC2, SEC11A, HYOU1, PLOD1, DNAJB11, FBXO9, P3H2, GABARAPL1, STT3A, FBXO32, SDF2L1, HSP90AB1, CCPG1, MAN1B1, HSPA5, NPLOC4, CTSS, SEL1L, SELENOF, DERL3, YOD1, MAP1LC3B, ADAMTS1, EDEM3, PIK3C3, P3H3, ARHGAP21, STT3B, CRTAP, ENO1, TFG, RETREG1, PCSK5, DERL1, TEX264, NEU1, CALR, ERO1B, P4HB, PPIB, RFT1, PRKCSH, HSP90AA1, LRPAP1, HLA-A, FKBP10, NAPA, LNPEP, UBXN6, RPN1, CHID1, P4HA1, WIPI2, FBXO30, HSPA1L, PLOD3, ERLIN2, RBX1, UGGT2, COLGALT1, PSME2, LMAN1, PDIA3, GANAB, NUCB1, CALU, ULK1, PSMB4, RPN2, HSP90B1, HEXB, DNAJC10, SYVN1, TMX1, RNF125, HERPUD1, UFD1, GUSB, AMFR, SEC62, CHPF2, ARIH2, TBC1D15, SKP1, CDK4, SQSTM1, NID1, WIPI1, TXNDC5, CKAP4, DHRS7B, CTSH, B3GALT6, UBXN4, ERLEC1, DDOST, POGLUT2, RTN3, FAF2, GABARAP, COL14A1, MICALL1, MAP1LC3A, NOMO2, FBXO21, DNAJC3, UBE2K, UBQLN1, PLAA, CUL1, CLU, ERAP1, MESD, PSMD3, CTSB, VCP

Column: 44320_2024_58_MOESM7_ESM.xlsx-WT_Source_Data-Unnamed_1; 44320_2024_58_MOESM7_ESM.xlsx-A2234D_Source_Data-Unnamed_1; 44320_2024_58_MOESM7_ESM.xlsx-C1264R_Source_Data-Unnamed_1
Genes (33): C5, GPANK1, F9, F10, ARHGEF15, F11, C6orf47, C9, ATP5PF, F5, C7, UBA7, NDUFA2, C6, CENPX, C3, C2, ACKR2, MAB21L3, CLIC1, F3, F7, F8, MSH5, C12orf57, DIO2, WHR1, F2, PLEKHM1, C4A, ENPP3, BAG6, CD80

Column: 44320_2024_58_MOESM7_ESM.xlsx-WT_Source_Data-Unnamed_32
Genes (9): TEX264, CTSZ, RTN3, ATG5, VCP, LMAN1, GUSB, HERPUD1, NAPA

Column: 44320_2024_58_MOESM8_ESM.xlsx-PathwaySortedInteractors_TRIP-Ribosome
Genes (39): RPL10A, RPS9, RPS5, RPS8, RPS24, RRBP1, RPL26, RPS4X, RPL19, RPS18, RPS14, RPL3, RPS7, RPS13, RPL14, RPS3A, RPL13, RPL30, RPS6, UBA52, RPSA, RPL13A, RPL35, RPL6, MRPS14, EIF3H, RPL12, RPS16, RPLP0, DHX9, RPS3, RPL10, RPL24, RPL9, RPL18A, RPL4, RPS20, RPS11, RPL17

Column: 44320_2024_58_MOESM8_ESM.xlsx-PathwaySortedInteractors_TRIP-Import
Genes (7): SPCS3, SSR4, SEC11A, SRP68, SEC61A1, SPCS2, NOMO1

Column: 44320_2024_58_MOESM8_ESM.xlsx-PathwaySortedInteractors_TRIP-Glycosylation
Genes (25): CALR, MAGT1, DDOST, RPN1, PRKCSH, CANX, UGGT2, GANAB, MOGS, MLEC, PMM1, POGLUT2, SDF2, GALNT2, ALG5, STT3A, DAD1, ALG2, ST3GAL1, UGGT1, MAN1A1, STT3B, RPN2, B3GALT6, CHPF2

Column: 44320_2024_58_MOESM8_ESM.xlsx-PathwaySortedInteractors_TRIP-Hsp40_70_90_Other_Chaperoning_Activity
Genes (11): HYOU1, SDF2L1, HSP90B1, CCDC47, EMC1, DNAJC3, EMC4, HSPA5, CLU, DNAJC10, DNAJB11

Column: 44320_2024_58_MOESM8_ESM.xlsx-PathwaySortedInteractors_TRIP-Disulfide_Bond_Formation
Genes (15): TMX3, PDIA4, ERO1B, PDIA6, P4HB, TXNDC5, SELENOF, PRDX4, ERP29, TMX1, TXNDC12, TMX2, PDIA3, ERP44, QSOX2

Column: 44320_2024_58_MOESM8_ESM.xlsx-PathwaySortedInteractors_TRIP-Proline_Isomerization_Hydroxylation_Collagen_Processing
Genes (17): FKBP9, P3H3, PLOD3, PPIB, P4HA1, NID1, SERPINH1, PLOD1, FKBP10, P4HA2, PLOD2, COL14A1, P3H4, CRTAP, COLGALT1, PPIA, P3H1

Column: 44320_2024_58_MOESM8_ESM.xlsx-PathwaySortedInteractors_TRIP-Trafficking
Genes (64): TMED9, ARF3, ESYT1, TMED7, RAB3D, SEC22B, CDK5, NSF, TMED2, AP1B1, COPB1, VPS35, SAR1A, KTN1, COPG1, SDCBP, RAB35, CLTC, COPZ1, RAB11A, CDC42, ERGIC1, COPB2, GOSR1, MIA3, MYO1D, SEC24C, COPG2, ARPC4, ARCN1, TMED4, RAB5C, RAB10, ESYT2, RAB8A, RAC2, RHOA, RAB6A, SNX2, LMAN2, PDCD6IP, TMED5, TMED10, LMAN1, MICALL1, COPA, RAB21, RAB14, GDI2, RAB7A, TBC1D15, KDELR1, LRPAP1, NAPA, SAR1B, SURF4, RAB11B, SEC23A, CDK4, RAB34, RAB43, AP2M1, ARF6, ANXA7

Column: 44320_2024_58_MOESM8_ESM.xlsx-PathwaySortedInteractors_TRIP-Protein_Ubiquitination_Proteasomal_Degradation
Genes (49): FAM8A1, FOXRED2, PSMA2, SEL1L, OS9, PSMA7, PSMB9, SYVN1, PSMA1, HSPA8, ERLEC1, PSMC1, BCAP31, PSMB3, LNPEP, ERLIN1, PSMC6, PSMC3, PSMA3, PSMC4, PSMB2, ADAMTS1, PSMB4, PCSK5, PSMD13, PSMD4, PSMB1, SERPINB4, PSMD1, PSMD3, PSMA6, PSMA5, PSMD12, EDEM3, PSMA4, PSMB5, YOD1, PSMD11, PSMB7, PSMD6, PSMB8, UBA1, ERAP1, PSMB6, PSMC5, PSMD14, NDUFS2, FBXO30, VCP

Column: 44320_2024_58_MOESM8_ESM.xlsx-PathwaySortedInteractors_TRIP-Autophagy_Lysosomal_Processing
Genes (30): GLA, FUCA2, GAA, GUSB, MAN2B2, NEU1, CTSL, DCN, CTSB, AGRN, CTSA, TPP1, FUCA1, ATL3, ASAH1, HEXB, CCPG1, PGRMC1, CHID1, CTSD, HEXA, LGMN, RTN3, GNS, GBA1, CTSZ, GM2A, HSPG2, MAN2B1, MANBA

Column: 44320_2024_58_MOESM8_ESM.xlsx-PathwaySortedInteractors_TRIP-Miscellaneous
Genes (17): ATL2, SDF4, ASPH, PTPN1, LAMC1, COCH, CALU, SUMF2, LAMB3, RCN2, RCN1, NOMO2, CKAP4, LAMB1, TFRC, MESD, DHRS7B

Column: 44320_2024_58_MOESM17_ESM.pdf-2-CKAP4
Genes (13): DNAJC3, ERAP1, SERPINH1, LAMB3, RCN1, RCN2, PDIA4, DNAJB11, RPS9, SDF2, CLU, ERP29, P4HB

Column: 44320_2024_58_MOESM17_ESM.pdf-2-Unnamed_12
Genes (10): RAB10, HEXA, RPS4X, UGGT1, MAN2B2, GLA, DAD1, CTSB, MAN2B1, AGRN

Column: 44320_2024_58_MOESM17_ESM.pdf-3-RPL3_RPL24
Genes (5): RPL17, RPL13A, ERLIN1, RPL13, EDEM3

Column: 44320_2024_58_MOESM17_ESM.pdf-4-C_O_PAPSMB4
Genes (6): COPB2, RPLP0, CLTC, FUCA1, RPL9, RAB7A
